Source: Rummagene, which extracts columns of genes from supplementary tables. Genes are given as human symbols even where the study used another organism, and not in the table's order.

Genes (48): FCER1G, LDLRAD4, IL2RB, PCID2, SPRY1, TXK, ITGAE, LSP1, CAPG, KRT81, GZMK, ADGRG3, TMIGD2, TYROBP, NKG7, KRT86, CTSD, ID2, CEBPD, CLEC2B, SLC16A3, CCL5, ZNF683, GZMA, AREG, CD7, CD247, KLRC2, TNFRSF18, GZMB, CSF1, KLRD1, KLRC1, PRF1, GNLY, ITGA1, KIR2DL4, MT-ATP6, HOPX, IFITM2, CD81, SYTL3, GSTP1, CTSW, CD63, MT-CO1, SH2D1B, MT-CO3
Column: 41467_2025_59341_MOESM5_ESM.xlsx-T_NK_marker_top_50-NK_reg_KRT86_name

Genes (47): KIR2DL4, KIR2DL1, KIR3DL2, APOBEC3G, IER2, GLUL, LYAR, HCST, ZNF683, MT-ND4, GZMH, ADGRE5, BTG1, ID2, TYROBP, AREG, HOPX, NKG7, KLRD1, PARP8, CST7, HLA-C, ANXA1, KLRC2, CCL5, GZMB, CD7, PRF1, CTSW, PIK3R1, IFITM2, CD52, GNLY, IFITM3, ZFP36L2, CD63, KIR2DL3, MT-CO3, XCL2, SCML4, ZFP36, DUSP2, KIR2DS4, CD99, MCL1, TUBA4A, XCL1
Column: 41467_2025_59341_MOESM5_ESM.xlsx-T_NK_marker_top_50-dg_T_name

Genes (50): ACTB, RPS3A, RPL13A, RPL13, CD74, MT-ND3, B2M, RPLP1, RPL5, RPS7, RPL27A, CD52, RPS3, RPL34, TMSB4X, EEF1A1, RPS14, RPS15, RPL36, RPS29, FTH1, RPL18A, RPL11, PTMA, RPLP2, RPS2, MT-ND4, RPS18, MT-ATP6, RPS19, RPS13, MT-CO2, RPL14, RPL30, RPL31, RPL37, MT-CYB, MT-CO3, RPL21, MT-CO1, RPS27A, RPL18, RPL32, RPL23A, RPL15, RPS6, RPS27, RPL39, MS4A1, HLA-DPB1
Column: 41467_2025_59341_MOESM5_ESM.xlsx-B_plasma_cell_marker_top_50-B_mem_1_name

Genes (49): HSPA8, RPL34, NR4A1, DUSP1, UBB, DDX5, HSP90AA1, JUN, NFKBIA, ZFP36, H3-3B, MT-CO3, PPP1R15A, HLA-DRA, JUNB, HSP90AB1, PTMA, RPS29, HLA-DRB1, CD69, CD74, EIF1, DUSP2, RPS14, DNAJB1, EGR1, BTG1, CD83, KLF6, JUND, RPL13A, DNAJA1, IER2, TSC22D3, RPS18, RPL21, NR4A2, EEF1A1, FOS, MT-ND4, B2M, MT-CO1, MT-CO2, RPL31, MT-CYB, RPS27, FOSB, FTH1, RPL23A
Column: 41467_2025_59341_MOESM5_ESM.xlsx-B_plasma_cell_marker_top_50-B_mem_2_name

Genes (40): ERLEC1, HM13, GAS6, SLAMF7, TXNDC11, GSTP1, MYDGF, SDF2L1, P4HB, FCRL5, FKBP11, SSR3, MZB1, JSRP1, HDLBP, PDIA4, SDC1, FKBP2, NUCB2, RRBP1, SEC11C, SELENOS, SPAG4, H1-10, PECAM1, XBP1, JCHAIN, DERL3, SPCS2, CD38, SSR4, SEL1L, SEC61A1, SPCS3, HSP90B1, RPN2, PPIB, LMAN1, PRDX4, ITM2C
Column: 41467_2025_59341_MOESM5_ESM.xlsx-B_plasma_cell_marker_top_50-Plasma_cell_2_name

Genes (42): MYDGF, SDF2L1, MZB1, ANKRD28, HDLBP, HSPA1A, SEC11C, SELENOS, H1-10, JCHAIN, LMAN1, UBC, SSR4, SSR3, HERPUD1, NUCB2, ITM2C, CITED2, HSPA1B, HSP90B1, FCRL5, FKBP11, PIM2, PRDX4, PRDM1, SLC38A2, TRIB1, SEC61A1, XBP1, RPN2, TENT5C, RRBP1, P4HB, HM13, DERL3, FKBP2, ELL2, SLAMF7, PPIB, RGS1, PDIA4, BTG2
Column: 41467_2025_59341_MOESM5_ESM.xlsx-B_plasma_cell_marker_top_50-Plasma_cell_1_name

Genes (47): RPS5, CD72, RPL27A, RPS23, LAPTM5, MT-CO1, RPL31, RPS18, CD69, RPL21, MT-CYB, FTH1, RPL30, RPL9, RPS6, RPL18, RPL13, RPL23A, RPL34, TCL1A, RPS27A, RPS3A, CD52, EEF1A1, RPL11, HLA-DPB1, FCMR, RPL18A, RPL5, RPL29, MT-ATP6, RPL32, MT-ND4, CD74, RPLP2, RPS13, HLA-DRB1, MT-CO3, BTG1, RPL13A, RPS2, RPS27, RPS19, RPL37, FCER2, RPL15, RPS29
Column: 41467_2025_59341_MOESM5_ESM.xlsx-B_plasma_cell_marker_top_50-B_naive_name

Genes (49): PTPRC, HLA-DPA1, BANK1, LIMD2, LCP1, PABPC1, HLA-DRB1, CD74, GAPDH, CAPZB, ARPC3, MS4A1, PFN1, CFL1, B2M, ACTG1, MYL12A, ATP5F1E, CORO1A, HLA-E, LAPTM5, TMSB4X, CALM2, HLA-DQA1, CLIC1, HNRNPA2B1, PSMA7, RAC2, HLA-B, ARPC2, YWHAZ, PPIA, HLA-A, HLA-DRA, TPM3, FTH1, TMSB10, SYNGR2, HLA-DPB1, PTMA, CD52, ACTB, RPLP1, MYL6, ARHGDIB, CAP1, SH3BGRL3, HLA-DQB1, COTL1
Column: 41467_2025_59341_MOESM5_ESM.xlsx-B_plasma_cell_marker_top_50-B_FCRL4_name

Genes (49): IFI6, SAMD9L, RPLP2, RPLP1, HERC5, STAT1, ISG20, RPL39, ISG15, XAF1, SP110, ACTB, FTH1, IFIT1, IFI16, RPS27, HLA-DRB1, IFITM1, EPSTI1, PTMA, TMSB10, HLA-DPB1, CD74, LY6E, IFIT3, MX1, PSME1, UBE2L6, RPL37, RPL34, PFN1, IFITM2, HLA-DPA1, RAC2, MS4A1, PSMB9, HLA-DRA, IFIT2, HLA-C, TRIM22, RPL23A, CD52, TMSB4X, B2M, MYL12A, HLA-E, RPS18, RPS29, RPL11
Column: 41467_2025_59341_MOESM5_ESM.xlsx-B_plasma_cell_marker_top_50-B_ISG_name

Genes (50): COPE, SEC61B, ANAPC11, HMGB1, MYBL2, SUB1, TUBB, MKI67, PPIB, SPCS3, MYDGF, H4C3, XBP1, ATP5MC1, ATP5MF, ATP5PF, LDHA, CHCHD2, ATP5ME, PDIA6, COX6B1, PSME2, TPI1, SDF2L1, COX7B, CALR, MZB1, HMGB2, H2AZ1, UQCRQ, LMAN2, PPIA, SPCS2, H2AZ2, UQCRH, ENO1, SSR3, SEC11C, SEC61G, TUBA1B, ANP32B, STMN1, PCLAF, GAPDH, HSP90B1, SRM, RPN2, TXN, ATP5MC3, P4HB
Column: 41467_2025_59341_MOESM5_ESM.xlsx-B_plasma_cell_marker_top_50-Plasmablast_name

Genes (50): HLA-DRA, GAPDH, SERF2, TCL1A, HLA-DPB1, UCP2, TMSB4X, EZR, HLA-DMB, PABPC1, HLA-DMA, PTPRC, HMGB1, ARPC3, MS4A1, RGS13, RPS26, MBD4, HLA-DQA1, RHOH, HLA-DRB1, LMO2, ACTG1, LAPTM5, VPREB3, SLC25A5, ARPC2, ACTB, CD79B, HMGN1, SMIM14, CD53, LIMD2, HLA-DPA1, CD22, CD74, ATP5MG, PFN1, OAZ1, YWHAB, MARCKSL1, PARP1, CORO1A, ARHGDIB, CFL1, LCP1, MYL6, HMCES, BASP1, PRDX6
Column: 41467_2025_59341_MOESM5_ESM.xlsx-B_plasma_cell_marker_top_50-B_GC_name

Genes (50): RPS27, CD69, RPL5, VWA5A, RPS27A, TPSAB1, RPS6, CLU, RPL31, HDC, RPL3, MS4A2, UBB, LMNA, RHEX, CPA3, HPGDS, RPS3, RPL32, KIT, RPL34, RPL13A, LAPTM4A, CD9, HPGD, RPL11, TPSB2, RPL13, GATA2, RPS18, RPL10, LTC4S, RPLP1, CTSG, SLC18A2, RPL14, NSMCE1, IL33R, TPSD1, EEF1A1, RPS29, CD52, ANXA1, PTGS1, RPL37A, PTMA, FOSB, RGS1, RAC2, MAOB
Column: 41467_2025_59341_MOESM5_ESM.xlsx-Myeloid_cell_marker_top_50-Mast_cell_name

Genes (47): SELL, FCGR3B, OSM, IVNS1ABP, TREM1, LITAF, NFKBIA, SERPINA1, SOD2, NAMPT, SLC25A37, FPR2, HLA-E, SRGN, DUSP1, IL1R2, SMCHD1, CXCL8, CSF3R, HLA-C, RNF149, HLA-B, MXD1, AQP9, ALOX5AP, CLEC4E, PDE4B, HCAR3, BCL2A1, LCP2, MNDA, FTH1, S100A8, RIPOR2, S100A9, G0S2, IER3, ACSL1, FPR1, CXCR2, H3-3B, PLEK, IFITM2, IFITM3, SAT1, PELI1, HCAR2
Column: 41467_2025_59341_MOESM5_ESM.xlsx-Myeloid_cell_marker_top_50-Neutrophil_1_name

Genes (50): HLA-DQA1, CTSA, CSF1R, FCGR3A, HLA-DMA, CD163, MS4A6A, CTSS, GPNMB, GPR34, ACP5, MAFB, APOE, PSAP, TGFBI, TMEM176A, C1QB, MFSD1, SLC40A1, LGMN, C1QA, HLA-DPB1, CREG1, FCGRT, A2M, CTSZ, TMEM176B, HLA-DPA1, SLCO2B1, LPAR6, MS4A7, CTSC, C1QC, SERPING1, CTSB, PLD3, HLA-DMB, CD74, GRN, PLA2G7, CTSD, DAB2, MS4A4A, RNASE1, CD14, FTL, CTSL, APOC1, HLA-DRA, HLA-DRB1
Column: 41467_2025_59341_MOESM5_ESM.xlsx-Myeloid_cell_marker_top_50-M2_SELENOP_name

Genes (46): TNFAIP6, HLA-E, FCGR3B, LCP2, LITAF, CCL3L1, CXCR4, CEBPB, SERPINA1, S100A9, HCAR3, FTH1, ITGAX, FPR1, PLEK, NAMPT, BRI3, CCRL2, CLEC4E, DUSP1, COXFA4L3, HLA-B, SLC25A37, SAT1, HLA-C, BCL2A1, PI3, AQP9, IVNS1ABP, G0S2, PHACTR1, CD53, MXD1, CSF3R, ALOX5AP, H3-3B, CXCL8, HCAR2, IER3, PNRC1, SOD2, SRGN, CCL4L2, NFKBIA, TREM1, IFITM2
Column: 41467_2025_59341_MOESM5_ESM.xlsx-Myeloid_cell_marker_top_50-Neutrophil_2_name

Genes (50): CSTB, HLA-DPA1, TMSB10, TYROBP, TREM2, MYL6, CTSS, HLA-DRB1, CHI3L1, ANXA2, MMP9, APOC1, HLA-DRA, SERF2, S100A10, GPX1, TGFBI, FTL, FN1, HLA-DPB1, PLD3, CTSD, C1QC, APOE, MMP12, PSAP, GPNMB, RNASE1, CTSZ, CTSB, GRN, C1QA, CD74, GAPDH, C1QB, CST3, NPC2, MMP7, LYZ, TMSB4X, LGALS1, CCL18, LGMN, LIPA, FCER1G, SPP1, ACP5, ITGB2, CTSL, S100A11
Column: 41467_2025_59341_MOESM5_ESM.xlsx-Myeloid_cell_marker_top_50-M2_COL1A1_name

Genes (50): CXCL5, ANXA5, VIM, CXCL8, CREG1, CEBPB, SLC11A1, GAPDH, ETS2, CCL3L1, MT2A, ANPEP, LILRB4, PLIN2, INHBA, EREG, ANXA2, CXCL3, IL1B, CD44, PLAUR, MMP19, FTH1, BTG1, TIMP1, CSTB, LGALS1, CCL4, CD300E, S100A10, SOD2, CXCL2, PHLDA1, FLNA, CTSL, CCL3, FTL, MMP14, COXFA4L3, UPP1, IER3, VEGFA, APLP2, CTSB, SDC2, IL1RN, SAT1, CCL20, IL7R, NINJ1
Column: 41467_2025_59341_MOESM5_ESM.xlsx-Myeloid_cell_marker_top_50-M2_MARCO_name

Genes (49): CD74, RPL18A, GDI2, SYNGR2, TMSB10, HLA-DQA2, SLC25A5, JAML, HLA-DMA, COTL1, MT-CYB, RPS19, HLA-DRB1, HLA-DQB1, RPS2, ACTB, GSN, HLA-DRA, S100B, GPR183, CPVL, ALDH2, CD1A, HLA-DMB, CST3, MT-CO3, PKIB, HLA-DQA1, HLA-DPB1, HLA-DRB5, MT-CO1, HLA-DQB2, LST1, PSME2, HLA-DPA1, TUBA1B, TMSB4X, PFN1, RPS13, YWHAH, CD1C, PAK1, RPL15, ABI3, CD1E, PPA1, RPL5, PEA15, RPS18
Column: 41467_2025_59341_MOESM5_ESM.xlsx-Myeloid_cell_marker_top_50-cDC2_name

Genes (50): HCK, LILRB2, RAB31, TGFBI, CD14, CST3, MS4A6A, S100A6, AIF1, VCAN, UPP1, PRELID1, ANXA2, CSTA, CD300E, CEBPD, FPR1, FYB1, CD163, SERPINA1, C1orf162, TYMP, TSPO, LST1, MNDA, S100A8, MAFB, FCN1, S100A10, COTL1, TYROBP, SH3BGRL3, ACTB, CYBB, LYZ, EMP3, YBX3, S100A4, HRH2, CEBPB, S100A9, ANPEP, IL1B, KLF4, FCER1G, TIMP1, CTSS, FGL2, VSIR, CPVL
Column: 41467_2025_59341_MOESM5_ESM.xlsx-Myeloid_cell_marker_top_50-M1_S100A8_name

Genes (50): PLD3, ANXA2, LGALS3, MMP9, TSPO, MMP12, SPP1, PRDX1, BCAP31, GM2A, APOE, TREM2, APOC1, CD9, FABP5, CSTB, RGCC, MGST3, CTSZ, CHI3L1, TIMP2, GSN, CPM, MSR1, CTSB, SDC2, HEXB, CTSD, LILRB4, FBP1, FTL, CTSL, GPNMB, LGALS1, SERF2, A2M, ATP6V1F, MFSD12, LPL, HM13, CD63, PKM, ACP5, LIPA, GSTO1, CAPG, ITGB2, ATP6AP2, NPC2, S100A11
Column: 41467_2025_59341_MOESM5_ESM.xlsx-Myeloid_cell_marker_top_50-M2_MMP9_name

Genes (49): MERTK, ACP5, C1QA, ZFAND5, CREG1, TYMP, HLA-B, CTSC, LGMN, MRC1, ABCA1, HSPA1A, CXCL2, CTSD, ZEB2, CCL3, SGK1, HSPA1B, CTSL, ARL4C, MMP14, CD163, CTSB, FPR3, C1QB, CTSZ, PSAP, MARCKS, MGAT1, SLCO2B1, TNFAIP2, HSP90AA1, MFSD1, MS4A7, UBC, FCGR3A, C1QC, LYZ, RNASE1, TGFBI, GPNMB, MAFB, TTYH3, STAB1, KCTD12, MSR1, APOC1, ADA2, CSF1R
Column: 41467_2025_59341_MOESM5_ESM.xlsx-Myeloid_cell_marker_top_50-M2_STAB1_name

Genes (49): IRF8, HERPUD1, IL3RA, RPL13, DERL3, C12orf75, PLD4, RPL31, RPS13, PPP1R14B, TCF4, RPS12, SERPINF1, RPL11, CCDC50, UGCG, RPS27, RPS19, CLIC3, DUSP5, RPL5, LILRA4, GPR183, PLAC8, RPS2, SRP14, RPLP0, HSP90B1, MZB1, SEC61B, IRF7, RPL18A, CXCR4, ITM2C, JCHAIN, RPLP1, SMPD3, RPL21, SCT, RPS14, SPCS1, LDLRAD4, TSPAN13, GZMB, RPS5, RPL13A, RPS3A, CXCR3, RPL23A
Column: 41467_2025_59341_MOESM5_ESM.xlsx-Myeloid_cell_marker_top_50-pDC_name

Genes (49): DUSP5, ANXA6, ACTB, PABPC1, PFN1, KIF2A, TXN, RASSF4, CDKN1A, CCL22, FSCN1, LSP1, SYNGR2, BASP1, PTPN1, DAPP1, CSF2RA, EBI3, CEP350, IDO1, BTG1, CCR7, HINT1, RPL21, RAB9A, ID2, LAD1, CD74, CST7, NFKB1, GSTP1, GPX4, GRSF1, RPS19, NUB1, BIRC3, TMSB10, LAMP3, CLIC2, TMSB4X, FNBP1, MYL6, GPR157, EEF1A1, DUSP4, MARCKSL1, PPA1, TBC1D4, CFLAR
Column: 41467_2025_59341_MOESM5_ESM.xlsx-Myeloid_cell_marker_top_50-mregDC_name

Genes (50): IRF7, PSME2, CST3, IFI6, LYZ, CXCL10, TYMP, TYROBP, MX1, LAP3, FGL2, PLSCR1, UBE2L6, IL4I1, WARS1, XAF1, LY6E, IFIT2, GBP1, CTSC, STAT1, HLA-DRB1, EPSTI1, IFITM3, ISG20, GBP4, MNDA, GBP5, SSB, TNFSF13B, ISG15, CALHM6, MAFB, FCER1G, SERPING1, AIF1, TMSB10, IFIT3, TNFSF10, IFIH1, IFI44L, GIMAP4, MS4A6A, SAMD9L, IFIT1, BST2, VAMP5, RSAD2, DYNLT1, OAS1
Column: 41467_2025_59341_MOESM5_ESM.xlsx-Myeloid_cell_marker_top_50-M2_CXCL10_name

Genes (48): DUSP4, GNLY, CD96, MT-CO2, CD7, EVL, TSC22D3, NCOR2, PRDM1, DUSP2, TIGIT, TSPYL2, CD247, FYN, MT-ATP6, HSP90AA1, HSPA8, GZMA, MT-CO1, CXCR4, CCL4, CD27, CCL5, IL7R, ETS1, EZR, SYNE2, CD3D, MT-ND4, CD3E, BTG1, DNAJB1, RPS29, MT-ND2, ZFP36L2, MT-CYB, RPS27, ARID5B, RGCC, LCK, SRSF7, MT-ND5, CTLA4, MT-ND1, SPOCK2, CD3G, CD2, IL32
Column: 41467_2025_59341_MOESM5_ESM.xlsx-Myeloid_cell_marker_top_50-Phagocytic_M_name

Genes (50): ANP32E, DEK, PCLAF, LSM4, GAPDH, TK1, PFN1, CDK1, LMNB1, STMN1, KIF2C, PTMA, TPX2, CEP55, PPIA, CENPF, TPI1, IDH2, NUCKS1, KPNA2, HINT1, TUBA1B, ANP32B, ANAPC11, HMGN2, MZT2B, DUT, RANBP1, H2AZ2, TOP2A, NUSAP1, MKI67, BANF1, HNRNPA2B1, H2AZ1, RAN, PTTG1, SMC4, CKS1B, TMPO, UBE2C, CDKN3, HMGB2, TUBB, TYMS, HMGB1, SMC2, H4C3, BIRC5, SLC25A5
Column: 41467_2025_59341_MOESM5_ESM.xlsx-Myeloid_cell_marker_top_50-Cycling_M_name

Genes (48): RPS23, LGALS2, WDFY4, S100A10, SNX3, CYB5R3, CPNE3, RPL23A, RPLP1, LSP1, PABPC1, CD74, NAAA, TMSB4X, CPVL, CST3, IDO1, ACTB, RGCC, COTL1, HLA-DRA, HLA-DRB1, HLA-DQA1, HLA-DPB1, ID2, PPA1, HLA-DOB, RGS10, CLEC9A, RPL21, SHTN1, HLA-DQB1, ENSA, HLA-DPA1, C1orf54, TMSB10, PPT1, RPS2, ACTG1, GSTP1, RPL27A, TAP1, LIMD2, IRF8, SERPINB9, RPL18A, EEF1B2, RPL8
Column: 41467_2025_59341_MOESM5_ESM.xlsx-Myeloid_cell_marker_top_50-cDC1_name

Genes (557): GHRH, RAET1E, VCAM1, COL9A1, JAM2, IL1A, IL4, SAA1, KISS1, IFNA10, INHA, GPR15LG, NPPA, GJA3, CEACAM5, RSPO2, MPZL1, SLIT2, ADORA3, BMP8A, COL3A1, LAIR1, NTS, GDF11, CCL15, CXCL13, TNF, CNTF, CCL4, PVR, CCL27, DLK1, TNFSF11, TGFB2, IFNL3, BMP10, PTH, CCL28, AGT, ADCYAP1, CCL22, LEFTY1, IL10, EGF, COL21A1, QRFP, CALCA, SPP1, LCK, GDF7, CCL20, COL28A1, VEGFB, IFNA21, LTB, GJA5, LAMC1, FLRT2, NDP, CXCL3, CCL25, IFNA6, SIGLEC15, MDK, WNT3A, SPN, HLA-G, CRTAM, RBP4, CXCL10, GDF5, SEMA4A, CSF3, IL24, WNT7B, NECTIN3, COL6A2, PTPRF, NPW, NRTN, PLXNB3, CHL1, GRP, CCL13, FGF20, CD52, FGL1, SIRPA, CX3CL1, CALCB, LGALS3, COL4A3, NRG1, RSPO3, NRXN3, GJC1, IGFBP3, COL11A1, IFNA14, TNFSF10, GAST, ALB, IL22, IL36B, CXCL5, NMB, THBS1, TGFB1, TYROBP, INS, IFNA5, UCN2, BDNF, ICOSLG, PDGFC, IGFL3, CSF2, ADORA2B, WNT5A, COL26A1, UNC5A, COL6A6, NODAL, ESAM, NCR3LG1, FLT3LG, FTH1, CDH1, IL17C, MADCAM1, PLA2G2A, ALCAM, PGF, ICAM2, NTN4, NTF3, GAL, FGF8, PDGFD, CLEC2A, EDN1, PROK1, DSC2, THY1, INHBE, GAS6, HLA-C, BTLA, C3, CD93, HEBP1, IL11, RNASET2, IL36RN, CLU, IFNA1, CD320, COL13A1, AREG, SEMA5A, CCL14, SEMA3C, PROK2, SELPLG, TF, COL6A1, PLAU, TGFA, GNRH1, CD200, DKK1, ADORA2A, FN1, LPAR3, IL21, THPO, PLAUR, IL5, C4A, FGF17, NRXN2, TNFSF9, CRLF2, GNRH2, NELL2, PTHLH, WNT9A, VSIR, CCL8, CXCL11, CCK, RLN3, COL1A1, COL4A4, CD24, IGFL2, CCL2, LPAR1, EFNA5, CD96, C5, PODXL, AVP, COL2A1, NCAM1, TULP1, CXCL1, DHH, CCL11, ADM2, EFNA1, POMC, EPO, COL10A1, COL24A1, IL36G, NRG2, FGF6, DKK2, DLL1, HLA-B, COL4A2, SEMA7A, WNT2B, DSG2, TENM1, ASIP, BMP5, APLN, COL12A1, EFNA4, CXCL8, CXCL9, PF4, PROC, GIP, XCL1, CD47, FGFR4, PTPRS, CDH3, CD1D, RELN, ULBP1, CCL16, GP1BA, HFE, NECTIN1, CCL7, GDF3, CEACAM8, BMP7, RLN2, SEMA4G, FGF5, IFNL2, SDC2, VEGFC, COL6A5, HBEGF, CCL23, DAG1, RTN4R, SCT, COL4A5, DLL4, CDH5, CXCL2, L1CAM, COL7A1, NMU, COL9A3, CD55, CDH6, CCL17, IFNL1, ADIPOQ, HCRT, PDGFB, EFNA3, NSMF, TNFSF13B, TGM2, UTS2, CCL3L1, FASLG, TNFSF18, PECAM1, IL7, COL20A1, TAC3, IL1RAP, COL6A3, ANGPT1, CCL3, WNT2, C1QL3, OSM, LAMA3, ICAM4, COL5A1, CD160, CCL5, PDGFA, IL37, CD99, WNT7A, EDN2, CCL24, WNT3, LCN2, WNT9B, CCL1, PDCD1LG2, KNG1, SELE, DSG1, BST2, GDF10, IL13, SFTPD, RLN1, SEMA6A, NPY, COL9A2, TNFSF8, ANGPT4, CD58, IL1B, BMP6, NRXN1, OMD, COL16A1, PTPRC, PODXL2, LEFTY2, IL15, RAET1G, VTN, TENM3, LTA, NTF4, RSPO4, ARTN, WNT8B, PTH2, BMP2, IL3, COL18A1, IL38, COL14A1, NGF, F2, CD40LG, CD86, EFNB2, SEMA4D, SEMA3E, IL25, FGF22, PPY, CD274, TNC, APELA, LGALS9, LEP, RARRES2, WNT6, PPIA, IFNB1, IL2, ADORA1, PYY, KITLG, COL5A3, WNT5B, VEGFA, TAX1BP3, THBS2, WNT1, IFNA2, SOSTDC1, BTC, SEMA3F, FLRT1, APOA2, INSL3, PENK, JAG1, FBN1, IL1RN, NECTIN2, TENM2, IFNG, CSPG4, UTS2B, ICAM3, VEGFD, KLRB1, SHH, COL4A1, SPX, WNT10A, COL17A1, NTN1, WNT4, OLR1, COL27A1, PI16, RSPO1, DSC1, COL4A6, IHH, FGF19, RAET1L, CD226, MICA, CEACAM1, SEMA3A, SST, HGF, COL5A2, GDNF, IL33, PSAP, SEMA6D, COL15A1, FLRT3, REN, EFNB3, AMH, CLCF1, CEACAM6, MST1, BMP4, CXCL16, SLIT1, AGRP, IFNE, CORT, CADM3, CLEC2B, MMP2, FTL, CADM1, PMCH, GDF9, IL6, PRL, HLA-E, ICAM1, APOA1, EPGN, ANXA1, GDF6, EDN3, CCL18, CD48, INHBC, HLA-F, IFNK, LAMA2, CCL21, IFNA8, TNFSF4, TSLP, IL17F, APOE, TNFSF15, IGF1, IL20, PTPRD, LRPAP1, COL1A2, CTSG, SIRPG, MICB, SDC1, PNOC, COL8A1, C1QL4, BAG6, WNT16, EREG, PRNP, CD80, OXT, MSTN, FGF1, FGF2, ANGPT2, IGFL1, COL19A1, JAM3, CD276, ULBP3, CD248, VWF, CD70, VIP, SEMA4C, CD34, GHRL, F10, CNTN1, LIF, CXCL6, LPAR2, ERVH48-1, IL34, PSPN, XCL2, JAG2, GH1, AGRN, APP, EFNB1, HLA-A, IL26, CCL19, IL9, DLL3, GJA1, APLP2, CCL26, PPBP, PTN, APOB, COL8A2, COL22A1, TENM4, TGFB3, C1QL1, IFNW1, CDH7, F11R, CXCL12, NPB, TNFSF12, COL11A2, CSF1, FGF7, UCN, CDH2, CXCL14, ULBP2, TNFSF13, IL18, TAC1, IL36A, CD44, TNFSF14, FGF9, IL19, ADM, FCER2, WNT11
Column: 41467_2025_59341_MOESM6_ESM.xlsx-Supplementary_Data_4-gene_a

Genes (454): ADRB3, CYSLTR1, NMUR1, TEK, PDCD1, TNFRSF8, CCR1, AR, EPHA5, DSC3, IL1RAPL1, CEACAM1, APOBR, TBXA2R, CD74, HTR3E, LRRC4C, FLT1, MST1R, CCKBR, L1CAM, MPZL1, CD8A, NLGN2, IFNGR1, NECTIN1, RORC, HTR3A, TNFRSF10A, NECTIN3, C5AR2, ICOS, ADGRL1, CDH7, MCHR1, THBD, DRD5, CD80, GRIA2, GRIK3, EPHB4, PDGFRA, ERBB2, CD2, GRM1, CDH3, CELSR3, SSTR4, SFRP2, CD200R1, HTR7, ATP6AP2, HRH4, DSG2, ACVR2A, LEPR, TNFRSF13B, HTR1F, ACVR2B, EPHA4, SLITRK5, CCR6, FGFR3, ERBB3, JAM3, ADRB1, GPR17, LTB4R, ACKR3, DAG1, KLRG1, DRD2, GABBR2, HCRTR2, OPRL1, LGR5, TNFRSF1A, PTH1R, RORB, GABBR1, NLGN1, TYRO3, ADORA2B, PTGER3, NECTIN4, CADM3, MC5R, GRIA3, NR3C2, TNFRSF17, VASN, UNC5B, SCARA5, GJA5, CEACAM6, IGF1R, QRFPR, GRM4, NR1H2, KLRK1, GRM7, TNFRSF10B, PTPRC, CCR2, TFR2, NRCAM, CNR1, CD177, GNRHR, FPR2, ACKR2, CEACAM8, GRID2, LILRB4, GPER1, OXER1, MRC1, GRPR, TNFRSF25, NPBWR1, FLT4, C3AR1, CCR3, GJC1, GALR3, CTLA4, OXTR, GRM6, TNFRSF10C, VIPR1, ADORA1, GPR75, CCR8, GALR2, SFRP5, SCTR, HRH2, F2RL2, ABCA1, AVPR1A, GRM5, F2R, HLA-E, ADGRL2, CXCR2, SIGLEC1, WIF1, AGTR1, KDR, GRIA1, SFRP1, EPHA1, HHIP, BDKRB2, EPHA2, P4HB, HAVCR2, FGFR2, NTSR1, CD44, NRP1, SFRP4, KIR2DL1, CRHR1, PROCR, DCC, DRD3, SUSD2, LRFN5, GJA3, TFRC, GPR37, GIPR, PTGIR, GRIK1, CDH6, PVR, PLXNB1, RXFP2, CCR5, CD47, SSTR2, CXCR4, KLRC1, CD38, ADRA2B, PRLR, ADRB2, CXCR3, NGFR, CD40, ADORA2A, GALR1, PTGER4, TNFRSF1B, AXL, TACR2, PGR, NOTCH1, GRIA4, VDR, HTR2B, FGFR4, EDNRA, CD96, GRM2, HLA-F, ENTPD1, NPY1R, TNFRSF9, TNFRSF11B, PLXNA4, VIPR2, TACR1, PLAUR, SEMA4D, SORL1, CYSLTR2, CD46, CD244, PPARD, ADGRB1, HTR2A, RAMP3, HTR1B, CCR9, THRB, GRIK2, KLRF1, TNFRSF4, SELL, NTRK2, ADGRG1, NLGN4X, NR1H3, UNC5D, GHRHR, VLDLR, OPRD1, CADM4, BDKRB1, THRA, PTGDR, HTR4, LGR6, EDNRB, MET, PTGER1, UNC5A, SPN, FPR3, TNFRSF10D, NCR3, LRFN4, TREML2, LRP8, NPBWR2, PTGER2, TNFRSF13C, SELE, SDC2, ADGRE2, EGFR, NTRK3, DRD4, FLT3, RXFP4, SORT1, NOTCH4, CD36, MC4R, CX3CR1, ADGRG6, TNFRSF14, UTS2R, GPR15, NR3C1, LRRTM1, RORA, IGFLR1, BSG, MCAM, LRP6, STRA6, PROKR1, ACKR1, PLXNC1, SLC1A5, SLITRK2, ADRA1B, PTH2R, TNFRSF11A, CLEC2D, CXCR5, EPHA3, TNFRSF12A, KIR3DL2, PIGR, CD27, GPR143, LRRTM2, NECTIN2, SSTR3, IL6R, CD209, NLGN4Y, CADM1, TGFBR3, SELP, CLSTN1, PPARA, SLITRK6, GPR39, PTGFR, MERTK, EPHB1, EPB41L1, CDH2, ESAM, ADGRB3, RXFP1, EPHB3, CD72, SIGLEC10, CRIPTO, PDGFRB, XCR1, ACKR4, UNC5C, FCER2, AVPR2, LTB4R2, FPR1, LAG3, PTPRF, KLRC2, ADGRA2, NR1I2, GHR, HCRTR1, ROBO2, GRM8, DSC2, IL6ST, ESR1, CHL1, IL13RA2, CCR7, OPRK1, ROR1, PLXNB2, JAML, ADRA2A, C5AR1, CD22, MCHR2, KIR2DL3, LRP5, CCR4, NTRK1, HTR1D, HRH1, ADGRB2, ROBO1, MC1R, CLSTN2, SLITRK3, LRRC4B, EPHB2, AVPR1B, CLEC4M, KLRF2, PLXNB3, NLGN3, HTR6, CD1D, EPHA7, GRM3, HTR3B, KIR3DL1, CCRL2, TLR8, CXCR6, LILRA4, LGR4, NOTCH2, CSF3R, PILRA, FRZB, MPL, CMKLR2, TNFRSF21, CDH5, LRRTM4, CD6, ADGRL3, ITGAL, EPHB6, TNFRSF18, DSC1, CLSTN3, CALCR, LTBR, SLC22A17, LILRB2, FAS, CR2, LILRB1, NOTCH3, TMEM219, EPOR, NRP2, PLXND1, ALK, OPRM1, GPR37L1, KIT, IL1RAP, ROR2, DPP4, FGFR1, KISS1R, ADRA1A, CD28, EPHA8, CD226, CMKLR1, ESR2, ADORA3, ADRA2C, TIGIT, GJA1, CCKAR, PTGDR2, GLG1, GPR55, ROBO3, DRD1, NCAM1, F2RL3, APLNR, CNR2, BMPR1A, PTPRS, CSF1R, CCR10, ADGRE5, NPR1, TACR3, CXCR1, INSR, PTPRZ1, SLITRK4, PPARG
Column: 41467_2025_59341_MOESM6_ESM.xlsx-Supplementary_Data_4-gene_b

Paper: PMC12059173 (part 2 of 2)
